Paper: PMC12345471
Source: Rummagene, which extracts columns of genes from supplementary tables. Genes are given as human symbols even where the study used another organism, and not in the table's order.

Column: Table1.pdf-2-Abbreviation; Table1.pdf-24-Anxiety
Genes (6): F2, PRTN3, MCAT, QPCT, POMT1, OPN1SW

Column: Table1.pdf-5-SM
Genes (5): OPN1SW, QPCT, F2, MCAT, PRTN3
